Paper: PMC9580327
Gene lists read by software from the paper's tables and supplementary files (Rummagene). Names were converted to human gene symbols, whatever the organism studied; row order is not kept.

Column: fimmu-13-908851.nxml--Unnamed_4
Caption: **Table 3**  The top 10 genes from the gene-based analysisLINC01146TMEM207FETUBCLDN1EFNA5ZBTB26CITWDR25RABGAP1GNL2
Genes (6): CD274, WDR25, PRR16, INSC, GPR65, CIT

Column: fimmu-13-908851.nxml--Gene
Caption: **Table 3**  The top 10 genes from the gene-based analysisLINC01146TMEM207FETUBCLDN1EFNA5ZBTB26CITWDR25RABGAP1GNL2
Genes (9): FETUB, CLDN1, TMEM207, ZBTB26, WDR25, GNL2, RABGAP1, CIT, EFNA5

Column: Table_1.xlsx-S4_Table-Unnamed_1
Caption: oligo(dT) primers (NEB). The sequences of the primers used for amplification are given in **S1 Table**  Click here for additional data file
Genes (588): CDC25C, RAB8A, CFAP251, MAP3K6, CX3CL1, PARVB, GRIP2, TMEM121B, SMAD6, GPR83, HTT, SLC31A1, KLHL2, OLFM2, PVR, WNT3A, TRMT10B, ORAI2, MAVS, RYR1, MRPL32, FETUB, FBXL18, SEMA5B, HEATR4, PRKCH, PTGDR, ST6GALNAC2, KRT78, TMEM233, GAL3ST2, ZNF778, LPXN, LONP2, OR10X1, TOR1AIP2, MATN2, CLN5, HORMAD2, RGS12, CEP170B, GABRG3, PEAK1, PPDPFL, TMF1, PTPN11, FANCD2, NSD2, GPR68, GOT1, NTMT2, GALNT12, ZSWIM4, CTPS1, GLRA3, HAPLN3, PRKCE, GFM2, FNTB, LTV1, EFNA5, KDM2A, TUBAL3, OTULIN, HRG, SGTA, SAPCD1, USP6NL, UTP4, LRRC69, ACTN2, ANKRD17, GLIS1, HSD17B13, DZIP1L, PLEKHO2, ZNF224, KCNU1, CASP4, ZNF18, GBP7, DCAF17, F10, ZNF485, QDPR, CMKLR2, CHST12, GTPBP4, NUSAP1, INSC, SMPD3, KCNG1, DDX18, PRKG1, PDE4C, PLIN2, UQCC2, NECAP1, OIP5, CHRDL2, PEX6, GNAI2, MMP8, IGFBPL1, CIT, PRDM12, MVP, RNF38, HECTD4, PML, GKN1, DBR1, LRRC31, PRDM7, SCG2, CLEC4F, THEMIS2, FAAP24, OLFML1, ENG, CLIC4, ARPP19, C8orf88, SRXN1, KRT83, TMED10, CYP2A6, GNAI3, IL33, ARHGAP15, MEAF6, CLDN1, EIF4A2, TMEM72, NUP85, CLGN, AREL1, GNAT2, JPH4, TMEM245, ADSS2, OR51I1, TTF1, IKZF2, ZNF707, MS4A13, NAP1L4, CCL25, SLC25A13, ZNF816, CCNK, RDH12, GTF2A1, CNGA4, KHDRBS2, CYP4Z1, WDR25, ATXN2, PRR5-ARHGAP8, DPY19L2, DDX25, MB, TAFA4, CHEK2, C11orf97, WFDC9, LACTB2, GGACT, ADAM32, PASK, PRIMPOL, FAM120B, TCERG1, GTF2A1L, NAA25, TMEM116, HACD2, SLC22A12, ANKLE1, CHST11, ACSBG1, GRK7, HEBP1, GCLC, OXA1L, CRTAP, DIPK1A, ACTR6, SIGLECL1, WDR3, SLC35B2, DNAJA4, FAM13C, EDN3, DYSF, RANBP3L, SLC22A7, DHX29, EPHX2, SRRM4, UQCC1, IGSF5, RHNO1, BEGAIN, NANS, CLIC6, HOGA1, DARS1, VSTM1, TMEM207, TNFRSF1B, FUT2, STOML1, SORCS1, CCDC198, MTREX, HS3ST3B1, ERICH3, FGF5, CRAMP1, LRRN2, FAM169A, FOXN4, COQ8A, SLC66A3, TCTN3, DPP8, HAPSTR1, OR51E2, HERPUD2, PIK3C2G, OR10R2, OSBPL6, TPRG1L, DHRS3, SNTG1, THEMIS, HAPLN2, CHMP4A, MS4A3, BATF, CWF19L2, CPXM2, RRH, KCNB2, LETM1, DCTN1, CIAO3, PARP2, GLIPR1L2, ACAD10, STK16, ERGIC1, EVI5, RABGAP1, RPS6KL1, NADK2, CYP27A1, ABCA10, CSRNP3, SLC5A9, ARID4A, THBS1, NRF1, IQCB1, CLVS1, TLX1, NECAB1, TMBIM1, ARHGAP8, MCF2L2, SLC6A11, CLEC4E, SLC24A1, STON1-GTF2A1L, MMP11, DDR2, PHF21B, ZNF416, LAX1, AIFM2, PPL, SPINT3, ADAM9, ERC1, CYP2B6, VAV2, SH2B3, PPP4R3B, ELMO1, NDE1, SNX8, DEPTOR, LTBP4, XRCC4, SLC8A2, CYP11B1, RFT1, SLC16A13, MEP1A, CEP63, IQSEC1, NCAPH2, IKBKB, TDRD7, IL10RA, ARG2, NR1H4, LGI3, DET1, HEPHL1, ZBED6, APBA1, KSR1, SNCA, N4BP1, ADAMTSL1, RASSF6, TBX4, LZTR1, SLX4IP, NDUFAF5, DEK, IL10, ALDH2, KLRF2, PDCD1LG2, TULP2, PPP2R1B, PPP1R15A, PYGB, STOX1, PABIR1, YLPM1, RIN3, KCNJ15, MAP2K7, SHISA6, EIF3L, TMTC4, PPM1A, PNOC, ZNF410, FOXM1, CCDC141, SERAC1, PDGFB, DBNDD1, TMEM63A, RPLP2, CORIN, GAS2L3, CHURC1, ZC3H11A, DCLK3, CYP4F22, SLC29A1, L3MBTL3, MPPED2, SCOC, MKKS, SYNRG, PTHLH, FGD5, TMEM200A, SLC37A3, VPS26B, ALOX12B, ITGA3, ANO2, FCRLB, EIF2B5, NCS1, BANK1, RBM44, STON2, CEACAM18, GLB1L2, KNSTRN, DPY19L4, NRXN2, TADA1, TCP11L2, ITM2C, ACSS3, ZHX1-C8orf76, HAUS3, CEP126, REXO4, MMP20, FASN, C6orf163, KLHL30, ABHD13, CDH24, UBE2D4, FERMT2, HSPA13, FGF7, TNFAIP6, ULK2, PCDH12, SLC12A1, ZBTB46, ANXA11, ZMYND15, MAP3K14, STT3A, BLTP3B, ADAMDEC1, CHRNA7, HELB, OTP, DPYSL2, ADAM7, CARNS1, CLXN, DTNBP1, PLPP1, MICAL2, ZNF223, SREK1, GLYR1, GUCY2C, ETV1, GML, GNPTAB, LRRC7, SEZ6, GFI1, TMEM260, CIB1, GRIK3, ZNF614, CEP89, WNT9A, HDHD5, PIDD1, CATSPERG, GYPC, CCL17, GRIA2, PHF12, STRBP, MT4, FMO2, ADCY10, RND1, SLC5A4, NEK9, RPS6KA5, VPS13B, PAGR1, USO1, TMC2, FAXDC2, DOK4, PTCHD4, NEK11, ARID1B, SGIP1, NDUFAF7, NUCB1, SHKBP1, LHCGR, HMG20A, JARID2, BTG3, BCL7A, AATF, SETD3, FLRT1, AFF1, TNFRSF10C, SH3BGRL2, AADACL2, IGFBP7, SIRT3, MAP2K4, ZNF329, ASTE1, CDV3, ZNF117, TADA2A, LRRC34, BOK, LDHC, RIPK2, SLC17A6, PRKACB, ZNF804A, PNP, LONP1, ACTR3C, LCT, ZNF592, EIF6, HACD1, JAK3, B3GNT5, GPA33, CIP2A, HACD4, TM4SF18, CC2D2A, TRAM1, CD8A, RNF122, HS1BP3, TGFBRAP1, GARRE1, GLDC, LIAS, MAPK9, ZNF816-ZNF321P, VTI1B, CMPK2, SLC26A8, MTERF4, TAB1, DYNC1I1, ACAD8, DENND4A, PSME3IP1, CDK8, ABCA5, ZBTB26, MAGI1, SEC22A, AFDN, VANGL1, DNER, FANCD2OS, FRMD4A, USP50, EHD2, PIF1, CFAP410, GNL2, DYNLT5, CNPY1, C16orf78, CARD6, IMPG1, ENO3, FRMD6, TRAM2, THOP1, PITRM1, SV2C, ADGRG6, TXNDC8, BCL2L11, EXD2, DIO1, TGFBR2, SHC4, ZFP37, XKR9, ZNF841, CDKN2A, PCDHB3, STK36, SPATA21, ZNF772, AFMID, PCDHB2, COL6A2, CGAS, ROCK2, PLPPR5, MCM4, MTMR10, CHD7, OBI1, TMEM38A, ANKS1B, SLC38A3, GPR17, IQGAP1, SLC7A2, PIGK, DTD1, PIP4P2, MMP2, GLB1L3, OOSP2, SH3RF1

Column: Table_1.xlsx-S5_Table-Unnamed_3
Caption: oligo(dT) primers (NEB). The sequences of the primers used for amplification are given in **S1 Table**  Click here for additional data file
Genes (79): BLTP3A, IPCEF1, MYNN, TNIP2, NCOA2, PLCL1, TRAPPC11, TAOK3, LRRC25, LBH, IRF8, MICB, WDFY4, CREBL2, IFNLR1, ERBB4, TRAF3, IL10, BACH2, MFHAS1, XKR6, YDJC, HIP1, TNIP1, TNFAIP3, FAM167A, SPATS1, HLA-DQA2, CXCR5, NR4A3, HLA-DQA1, NFKBIA, COQ2, LYST, IKZF2, RAD51B, LYN, GPR19, CLEC16A, ILRUN, CD80, PRKCB, HLA-DRB1, BANK1, CD44, RNF114, PHLDB1, IL12RB2, TMEM39A, CD226, NOTCH4, FCGR2A, PRDX6, AFF1, TYK2, CSNK2A2, IKZF1, EDEM3, SLC15A4, PDCD5, PLD2, DRAM1, DSE, LCT, ITPR3, ZFP90, SIGLEC5, ETS1, TSLIG3B, TNFSF4, IFIH1, LRRC34, CDKN1B, RASGRP3, BLK, ELF1, DEF6, STAT4, CCL22
